Source: Rummagene, which extracts columns of genes from supplementary tables. Genes are given as human symbols even where the study used another organism, and not in the table's order.

Genes (1200): AASDHPPT, ACAA1, ACBD6, ACP1, ACTC1, ACTL6A, ACTN1, ADISSP, ADNP, ADRM1, AHCTF1, AHCY, AHDC1, AHR, AHSA1, AIP, AK6, AKAP8, AKAP8L, AKR1C1, AKT2, ALKBH2, ALKBH5, ALYREF, ANKRD54, ANP32A, ANP32B, ANP32E, ANXA11, ANXA4, ANXA6, ANXA7, AP2B1, AP2S1, AP4B1, APEX1, API5, APOBEC3B, APOD, APTX, ARF4, ARHGAP23, ARHGAP39, ARID1A, ARID1B, ARID3A, ARID5A, ARID5B, ARIH1, ARIH2, ARMC7, ARNT, ARPC2, ARPC4, ASNS, ATF1, ATF7, ATN1, ATP5F1A, ATP5F1B, ATRX, AURKA, AURKB, AUTS2, BAG2, BAG3, BAG4, BAG5, BAHCC1, BAHD1, BANF1, BAZ1A, BAZ1B, BAZ2A, BCAS2, BCCIP, BCL6, BCL9L, BCOR, BCORL1, BHLHE40, BLVRB, BNC1, BOLA2, BRAT1, BRD2, BRD4, BRF2, BTAF1, BUB3, BUD23, BUD31, BYSL, C1orf174, C3orf38, C9orf78, CACYBP, CALD1, CAND1, CAPG, CAPZA1, CAPZB, CARM1, CBFA2T2, CBFB, CBR1, CBX1, CBX3, CBX4, CBX5, CCDC137, CCDC82, CCDC86, CCND1, CCNH, CCNT1, CCT3, CCT8, CCZ1, CD2BP2, CDC16, CDC20, CDC23, CDC37, CDC40, CDCA8, CDK1, CDK11A, CDK2AP1, CDK4, CDK7, CDK8, CDKN1A, CDKN2AIP, CDYL, CEBPB, CENPV, CETN2, CFAP20, CFDP1, CGGBP1, CHAMP1, CHD1, CHD3, CHD4, CHD7, CHD8, CHD9, CHERP, CHLSN, CHTF8, CIAO1, CKB, CLIC1, CLIC3, CLOCK, CLP1, CLTC, CMAS, CMBL, CMTR1, CNBP, CNN1, CNN2, CNN3, CNOT1, COL1A1, COMMD9, CPNE2, CPNE3, CPNE7, CPNE8, CPSF1, CPSF6, CPSF7, CRABP2, CREB1, CREB5, CREBBP, CRIP1, CRIP2, CRK, CRKL, CRTC2, CRTC3, CRYAB, CSE1L, CSNK1A1, CSNK1D, CSNK1E, CSNK2A1, CSNK2A2, CSNK2B, CSTA, CSTF1, CSTF2T, CSTF3, CTBP1, CTBP2, CTNNBL1, CTNND1, CTR9, CTU1, CUX1, CWF19L1, CXXC5, CYFIP1, DAXX, DAZAP1, DBR1, DCAF13, DCAF4, DCAF7, DDB1, DDB2, DDX1, DDX21, DDX39A, DDX3X, DDX42, DDX47, DDX49, DDX5, DEK, DHX15, DHX16, DHX34, DHX36, DHX37, DHX38, DHX9, DIMT1, DIS3, DMAP1, DNAAF5, DNAJA1, DNAJA2, DNAJB1, DNAJB2, DNAJB4, DNAJB6, DNAJC7, DNTTIP1, DNTTIP2, DPF2, DPH2, DR1, DRAP1, DROSHA, DSTN, DTX2, DUSP11, DUSP14, DUSP23, DYNLL1, EBF1, EBF3, EED, EEF1G, EFTUD2, EGR1, EHMT1, EHMT2, EIF1, EIF2S1, EIF3D, EIF3E, EIF3H, EIF3I, EIF3L, EIF4A1, EIF4A3, EIF4E2, EIF4H, EIF5A, EIF6, ELAC2, ELF4, ELOA, ELOC, EMX2, ENGASE, EP300, EPM2AIP1, ERCC2, ERCC3, ESD, ESRRA, ESS2, ETF1, ETS1, ETV4, ETV5, ETV6, EWSR1, EXOSC5, EYA3, FAM168A, FAM216A, FAM222B, FARSA, FBL, FBRS, FBRSL1, FEN1, FGF2, FHL3, FKBP1A, FLI1, FLNC, FOS, FOSB, FOSL1, FOSL2, FOXF2, FOXJ2, FOXJ3, FOXL2, FOXO3, FOXP1, FOXP4, FPGS, FRG1, FTO, FUBP1, FUBP3, FUS, GALK1, GAR1, GATA2, GATA6, GATAD2A, GATAD2B, GBE1, GDI2, GIPC1, GIT2, GLRX3, GMPS, GNB2, GNL3L, GOLGA2, GPANK1, GPATCH2L, GPATCH4, GPS2, GPSM1, GRB2, GRWD1, GSC, GSE1, GSTP1, GTF2B, GTF2E1, GTF2E2, GTF2F1, GTF2F2, GTF2H1, GTF2H2C, GTF2H3, GTF2I, GTF3C1, GTF3C3, GTF3C4, GTF3C5, GTPBP4, H1-1, H1-10, H2AC20, H2AX, H2AZ2, H2BC11, H3-3B, H3C1, HAT1, HDAC1, HDAC2, HDAC3, HDAC4, HDAC7, HDGF, HDX, HIC1, HIKESHI, HINT1, HIPK1, HIPK2, HLTF, HLX, HMBS, HMCES, HMG20A, HMG20B, HMGA1, HMGB2, HMGB3, HMGN1, HMGN3, HNRNPA0, HNRNPF, HNRNPH1, HNRNPH2, HNRNPH3, HNRNPK, HNRNPLL, HNRNPM, HNRNPU, HNRNPUL1, HNRNPUL2, HOMEZ, HOXA10, HOXA11, HOXA9, HOXB4, HOXB5, HOXB6, HOXB7, HOXC10, HOXC11, HOXC5, HOXC6, HOXC8, HOXC9, HOXD3, HOXD9, HSP90AA1, HSP90AB1, HSP90B1, HSPA1A, HSPA2, HSPA4, HSPA5, HSPA8, HSPB1, HSPB6, HSPG2, HSPH1, IGBP1, ILF2, INCENP, INTS10, INTS11, INTS13, INTS14, INTS15, INTS4, INTS5, INTS8, INTS9, IPO11, IPO13, IPO5, IPO7, IPO8, IPO9, IRF2BP1, IRF2BP2, IRF9, IRX2, IRX5, ISG15, ITCH, IWS1, JMJD1C, JUN, JUNB, JUND, KAT2A, KAT7, KCTD5, KDM1A, KDM2A, KDM2B, KDM3B, KDM4A, KDM4B, KDM5B, KDM6B, KHDC4, KHDRBS1, KHDRBS3, KHSRP, KIAA1958, KIF20A, KIF22, KIF4A, KLF16, KLF4, KLHL21, KMT2C, KPNA1, KPNA2, KPNA3, KPNA4, KPNA6, KPNB1, KRT18, LANCL1, LANCL2, LASP1, LDB1, LENG1, LENG8, LGALS3, LIG3, LMCD1, LMO4, LRIF1, LRRC41, LRWD1, LUC7L, LUC7L2, LUC7L3, LYPLA2, MAB21L1, MACROH2A1, MACROH2A2, MAD1L1, MAFF, MAFG, MAFK, MAGED1, MAGED4, MAGOHB, MAML1, MAML2, MAMLD1, MAP2K3, MAPK1, MAPK14, MAPKAPK3, MAPRE1, MAT2A, MAU2, MAX, MAZ, MBD1, MBD2, MBD3, MBNL1, MCM3, MCM7, MCMBP, MECP2, MED12, MED14, MED15, MED23, MED24, MEF2C, MEF2D, MEIS1, MEIS2, MEMO1, METTL3, MGMT, MIB2, MIDEAS, MIER1, MIIP, MKI67, MLF2, MLLT1, MNAT1, MOCS3, MORC2, MORC3, MORF4L1, MORF4L2, MPG, MRE11, MRI1, MRNIP, MRPL4, MRTO4, MSANTD4, MSH2, MSH6, MTA1, MTA2, MTA3, MYC, MYL6, NACA, NACC1, NACC2, NAGK, NAMPT, NAPA, NAT1, NCOA1, NCOA2, NCOA3, NCOR1, NCOR2, NECAP2, NEIL2, NEK6, NEK7, NFATC1, NFIC, NFIX, NIFK, NIPBL, NKRF, NKX2-6, NLE1, NMD3, NME2, NNMT, NOC2L, NOC4L, NOL6, NONO, NOP16, NOSIP, NPLOC4, NPM1, NQO1, NR1D1, NR1H2, NR2C2, NR2F1, NR2F2, NR2F6, NR4A1, NR4A3, NSMCE3, NSUN2, NSUN5, NTHL1, NUDT16L1, NUDT21, NUFIP1, NUMA1, NUP155, NUP205, NUP93, NUTF2, NXF1, NXT1, OGT, ORC3, ORC4, ORC5, OSR1, OTUB1, PABPN1, PAF1, PARP1, PATZ1, PAX3, PAXIP1, PBRM1, PBX1, PBX2, PCBP1, PCBP4, PCF11, PCGF3, PCGF5, PCID2, PCMT1, PCNA, PCYT1A, PDCD4, PDCD5, PDCD6, PDLIM1, PDLIM2, PDLIM4, PDS5A, PDS5B, PEA15, PEBP1, PEF1, PELO, PES1, PFDN2, PFDN5, PFN1, PGAM1, PGD, PGK1, PHB2, PHC2, PHF14, PHF5A, PHF6, PHF8, PHIP, PHPT1, PIAS1, PIAS2, PIAS3, PIAS4, PIMREG, PIN1, PINX1, PITPNB, PITX1, PITX2, PKP1, PLAA, PLAGL2, PLK1, PLRG1, PMM2, PNO1, PNP, POGZ, POLDIP3, POLR1C, POLR2A, POLR2B, POLR2E, POLR2H, POLR2I, POM121C, POU5F1, PPA1, PPHLN1, PPIA, PPID, PPIL1, PPIL2, PPIL3, PPIL4, PPM1G, PPP1CA, PPP1R8, PPP2CB, PPP2R1A, PQBP1, PRCC, PRDM1, PRDX5, PRDX6, PRMT1, PRMT2IP, PRPF19, PRPF3, PRPF31, PRPF4, PRPF6, PRPF8, PRR12, PRRX1, PRRX2, PSIP1, PSMA4, PSMA5, PSMA6, PSMA7, PSMB1, PSMB2, PSMB3, PSMB4, PSMB5, PSMD10, PSMD5, PSMD9, PSME3, PSMF1, PSPC1, PTBP1, PTGES3, PTMA, PTOV1, PTRHD1, PWP2, PYCARD, QKI, QRICH1, QTRT2, RAB7A, RACK1, RAD21, RAD51C, RAD54L2, RAE1, RAI1, RAN, RARG, RAVER1, RBBP4, RBBP7, RBFOX2, RBM10, RBM12, RBM14, RBM15, RBM22, RBM23, RBM27, RBM3, RBM33, RBM39, RBM4, RBM42, RBM4B, RBM6, RBM7, RBM8A, RBPJ, RCC1, RCC2, RCOR1, RCOR3, RECQL, RERE, REXO1, RFX1, RING1, RLIM, RNF111, RNF113A, RNF114, RNF126, RNF20, RNF216, RNF4, RNF40, RNGTT, RNMT, RPA1, RPA2, RPA3, RPL10A, RPL12, RPL13A, RPL14, RPL18, RPL24, RPL26L1, RPL35A, RPL36, RPL5, RPL9, RPLP0, RPRD1A, RPRD1B, RPS10, RPS14, RPS16, RPS17, RPS18, RPS23, RPS24, RPS25, RPS26, RPS27A, RPS4X, RPS4Y1, RPS5, RPS6, RPS6KA4, RPS7, RPS8, RPS9, RPSA, RRP1, RRP36, RRP9, RSL1D1, RTCB, RTF1, RTF2, RTRAF, RUNX1, RUVBL1, RUVBL2, RXRA, RXRB, S100A4, S100A6, SACK1H, SAE1, SAR1A, SARNP, SART1, SATB2, SBDS, SBNO2, SCAI, SCML2, SCNM1, SDAD1, SDE2, SEC23A, SEH1L, SELENOH, SEPHS1, SERPINB2, SERPINH1, SESN2, SET, SF1, SF3B2, SF3B3, SF3B4, SF3B6, SFPQ, SH3BGRL3, SIN3A, SIN3B, SIRT6, SKI, SKIL, SKP1, SLBP, SLFN5, SLU7, SLX9, SMAD1, SMAD2, SMAD4, SMARCA2, SMARCA4, SMARCA5, SMARCAD1, SMARCAL1, SMARCB1, SMARCC1, SMARCC2, SMARCD1, SMARCD2, SMARCD3, SMARCE1, SMC1A, SMC3, SMC5, SMC6, SMCHD1, SMNDC1, SMS, SMTN, SMU1, SMURF2, SNAI1, SNIP1, SNRNP200, SNRNP40, SNRPA, SNRPC, SNRPD1, SNRPD2, SNRPD3, SNRPN, SNW1, SOX13, SOX2, SP100, SPDL1, SPOP, SPTY2D1, SRBD1, SRI, SRM, SRP9, SRRT, SRSF10, SRSF3, SS18, SS18L1, SSB, SSBP3, SSBP4, SSRP1, SSU72, STAG1, STAG2, STAT3, STAT5A, STAT6, STIP1, STRAP, STUB1, SUGP2, SUGT1, SUMO1, SUMO2, SUMO3, SUPT16H, SUPT20H, SUPT5H, SUPT6H, SYF2, TAF15, TAGLN, TAGLN2, TALDO1, TAOK2, TBL1X, TBL1XR1, TBL3, TBX1, TBX15, TBX18, TBX3, TBX5, TCEAL4, TCERG1, TCF12, TCF19, TCF20, TCF3, TCF4, TEAD1, TEAD3, TEAD4, TELO2, TENT2, TES, TET2, TEX10, TFAP2C, TFAP4, TFCP2, TFE3, TFEB, TFIP11, TGFB1I1, THAP11, THOC5, THOC6, THYN1, TIA1, TIAL1, TIPRL, TLE1, TLE3, TLE4, TLE5, TMEM201, TNIP2, TNPO1, TNPO2, TNPO3, TNRC18, TOP1, TOP2A, TOP2B, TOP3A, TPI1, TPM3, TPM4, TRA2A, TRAF3IP2, TRAF4, TRAPPC2L, TRAPPC4, TRERF1, TRIM11, TRIM22, TRIM24, TRIM28, TRIM32, TRIM33, TRIM35, TRIM65, TRIM8, TRIP12, TRIP6, TRIR, TRMT1, TRMT112, TRPS1, TRRAP, TSEN34, TSG101, TSLIG3A, TSLIG3B, TSR1, TTLL12, TUBB6, TWF2, TWIST2, TXN, TXNL1, TXNRD1, U2AF1, U2SURP, UBA1, UBE2I, UBE2M, UBE2N, UBE2S, UBTF, UCHL1, UFD1, UGDH, UHMK1, UHRF1, UHRF2, UIMC1, USF1, USP11, USP22, USP39, USP48, USP5, USP7, UTP4, UTP6, UVSSA, VCP, VDR, VENTX, VEZF1, VGLL3, VGLL4, VPS28, VPS37A, VPS4B, WDR12, WDR13, WDR25, WDR3, WDR33, WDR36, WDR5, WDR55, WDR6, WDR70, WDR74, WDR82, WIZ, WRNIP1, WWTR1, XIAP, XPC, XPO1, XPO4, XPO5, XPO6, XPO7, XPOT, XRN2, YAP1, YLPM1, YWHAB, YWHAE, YWHAG, YWHAH, YWHAQ, YY1, ZBTB10, ZBTB20, ZBTB33, ZBTB4, ZBTB40, ZBTB43, ZBTB44, ZBTB45, ZBTB5, ZBTB7A, ZBTB9, ZC3H14, ZEB2, ZFHX3, ZFR, ZGPAT, ZKSCAN1, ZKSCAN8, ZMIZ1, ZMIZ2, ZMYM2, ZMYM4, ZNF106, ZNF148, ZNF207, ZNF217, ZNF219, ZNF239, ZNF24, ZNF281, ZNF282, ZNF292, ZNF296, ZNF318, ZNF319, ZNF326, ZNF362, ZNF384, ZNF462, ZNF503, ZNF512, ZNF512B, ZNF516, ZNF581, ZNF609, ZNF646, ZNF703, ZNF746, ZNF770, ZNF787, ZNF827, ZNF865, ZRANB2
Column: 41467_2025_63806_MOESM6_ESM.xlsx-Figure_4a-Unnamed_29

Genes (2428): A2ML1, AADAC, AAMP, AAR2, AASDHPPT, AATF, ABCD3, ABCE1, ABCF1, ABCF2, ABCG2, ABHD14B, ABHD4, ACAA1, ACACA, ACADVL, ACAT2, ACBD6, ACLY, ACOT7, ACOX1, ACP1, ACP3, ACP7, ACTA2, ACTB, ACTBL2, ACTC1, ACTG1, ACTL6A, ACTN1, ACTN3, ACTN4, ACTR2, ACTR3, ACTR8, ADAR, ADISSP, ADK, ADNP, ADRM1, ADSL, AGO2, AHCTF1, AHCY, AHDC1, AHNAK, AHR, AHSA1, AIP, AJUBA, AK1, AK6, AKAP8, AKAP8L, AKR1B10, AKR1C1, AKT1, AKT2, ALDH18A1, ALDH1A1, ALDH1A3, ALDH2, ALDH3A1, ALDH3A2, ALDH7A1, ALDH9A1, ALDOA, ALKBH2, ALKBH5, ALOX12B, ALOXE3, ALX1, ALX4, ALYREF, ANAPC7, ANKRD54, ANLN, ANP32A, ANP32B, ANP32E, ANXA1, ANXA11, ANXA2, ANXA4, ANXA5, ANXA6, ANXA7, ANXA8L1, ANXA9, AP1B1, AP2A1, AP2B1, AP2M1, AP2S1, AP4B1, APEH, APEX1, API5, APMAP, APOBEC3B, APOBEC3C, APOD, APOL2, APTX, ARCN1, ARF1, ARF4, ARF5, ARF6, ARFGAP1, ARFGAP2, ARG1, ARHGAP1, ARHGAP23, ARHGAP39, ARHGDIA, ARID1A, ARID1B, ARID3A, ARID3B, ARID5A, ARID5B, ARIH1, ARIH2, ARL1, ARL3, ARL6IP4, ARL8B, ARMC5, ARMC6, ARMC7, ARNT, ARPC1A, ARPC2, ARPC4, ASAH1, ASMTL, ASNS, ASPH, ASPRV1, ATAD2B, ATF1, ATF7, ATG4B, ATN1, ATOH8, ATP2A2, ATP5F1A, ATP5F1B, ATP5F1D, ATP5MF, ATP6V0D1, ATP6V1A, ATP6V1B2, ATP6V1C1, ATP6V1C2, ATP6V1F, ATP6V1G1, ATP6V1H, ATRX, ATXN1, ATXN10, ATXN1L, AURKA, AURKB, AUTS2, BAG2, BAG3, BAG4, BAG5, BAHCC1, BAHD1, BAIAP2, BANF1, BATF3, BAZ1A, BAZ1B, BAZ2A, BAZ2B, BBX, BCAP31, BCAS2, BCCIP, BCL6, BCL9L, BCLAF1, BCOR, BCORL1, BEND3, BHLHE40, BLM, BLMH, BLVRB, BMI1, BMP2K, BNC1, BNC2, BOLA2, BOP1, BRAT1, BRD1, BRD2, BRD3, BRD4, BRD9, BRF1, BRF2, BRIX1, BTAF1, BTF3, BTF3L4, BTN1A1, BUB3, BUD23, BUD31, BYSL, C11orf58, C1orf174, C1orf35, C1orf52, C2orf42, C2orf69, C3, C3orf38, C9orf78, CA2, CACUL1, CACYBP, CALD1, CALM1, CALML5, CALR, CALU, CAMK2D, CAND1, CANX, CAP1, CAPG, CAPN1, CAPN2, CAPNS1, CAPNS2, CAPZA1, CAPZA2, CAPZB, CARD18, CARM1, CASP14, CAVIN1, CBFA2T2, CBFB, CBR1, CBX1, CBX2, CBX3, CBX4, CBX5, CBX6, CBX8, CCAR1, CCAR2, CCDC12, CCDC137, CCDC6, CCDC82, CCDC86, CCND1, CCND3, CCNH, CCNK, CCNT1, CCT2, CCT3, CCT4, CCT5, CCT6A, CCT7, CCT8, CCZ1, CD177, CD207, CD2BP2, CDC16, CDC20, CDC23, CDC34, CDC37, CDC40, CDC42, CDC45, CDC5L, CDC73, CDCA2, CDCA8, CDK1, CDK11A, CDK2, CDK2AP1, CDK4, CDK5, CDK6, CDK7, CDK8, CDK9, CDKN1A, CDKN2AIP, CDYL, CEBPB, CEBPD, CEBPZ, CECR2, CELF1, CENPB, CENPC, CENPV, CETN2, CFAP20, CFDP1, CFL1, CGGBP1, CHAF1A, CHAF1B, CHAMP1, CHD1, CHD1L, CHD2, CHD3, CHD4, CHD7, CHD8, CHD9, CHERP, CHI3L2, CHLSN, CHMP4B, CHTF8, CHTOP, CIAO1, CIC, CIRBP, CIT, CIZ1, CKAP4, CKB, CKMT1A, CLIC1, CLIC3, CLIC4, CLOCK, CLP1, CLTC, CMAS, CMBL, CMPK1, CMTR1, CNBP, CNDP2, CNN1, CNN2, CNN3, CNOT1, CNOT4, CNOT7, COIL, COL1A1, COL1A2, COL6A1, COMMD9, COMT, COPA, COPB1, COPB2, COPE, COPG1, CORO1C, CPM, CPNE1, CPNE2, CPNE3, CPNE7, CPNE8, CPSF1, CPSF2, CPSF6, CPSF7, CRABP2, CRCT1, CREB1, CREB5, CREBBP, CREM, CRIP1, CRIP2, CRK, CRKL, CRNKL1, CRNN, CRTC2, CRTC3, CRYAB, CRYBG1, CS, CSE1L, CSNK1A1, CSNK1D, CSNK1E, CSNK2A1, CSNK2A2, CSNK2B, CSRP1, CSRP2, CST1, CST6, CSTA, CSTB, CSTF1, CSTF2, CSTF2T, CSTF3, CTBP1, CTBP2, CTCF, CTDSPL2, CTNNA1, CTNNB1, CTNNBL1, CTNND1, CTR9, CTSA, CTSB, CTSD, CTSH, CTSV, CTTN, CTU1, CUL3, CUL4B, CUX1, CWC15, CWF19L1, CXXC5, CYB5R3, CYFIP1, DAD1, DARS1, DAXX, DAZAP1, DBI, DBR1, DCAF13, DCAF16, DCAF4, DCAF7, DCD, DCK, DCN, DCPS, DCTN1, DCUN1D5, DCXR, DDAH2, DDB1, DDB2, DDOST, DDT, DDX1, DDX17, DDX18, DDX21, DDX39A, DDX39B, DDX3X, DDX3Y, DDX42, DDX46, DDX47, DDX49, DDX5, DDX52, DDX55, DEK, DFFA, DHRS9, DHX15, DHX16, DHX30, DHX34, DHX36, DHX37, DHX38, DHX40, DHX9, DIDO1, DIMT1, DIS3, DKC1, DLX1, DLX3, DMAP1, DMBT1, DNAAF5, DNAJA1, DNAJA2, DNAJB1, DNAJB2, DNAJB4, DNAJB5, DNAJB6, DNAJC7, DNAJC8, DNAJC9, DNASE1L2, DNM2, DNMT1, DNMT3A, DNMT3B, DNTT, DNTTIP1, DNTTIP2, DOK1, DPF1, DPF2, DPH1, DPH2, DPP3, DPPA4, DPYSL2, DR1, DRAP1, DROSHA, DSC1, DSC3, DSG1, DSP, DSTN, DTX2, DUS3L, DUSP11, DUSP14, DUSP23, DYNC1H1, DYNLL1, EAF1, EAPP, EBF1, EBF3, ECH1, EDC4, EEA1, EED, EEF1A1, EEF1G, EEF2, EFTUD2, EGR1, EGR2, EHD1, EHD2, EHMT1, EHMT2, EIF1, EIF1AX, EIF2S1, EIF2S3B, EIF3A, EIF3B, EIF3C, EIF3D, EIF3E, EIF3F, EIF3G, EIF3H, EIF3I, EIF3K, EIF3L, EIF3M, EIF4A1, EIF4A2, EIF4A3, EIF4B, EIF4E2, EIF4G1, EIF4G2, EIF4H, EIF5A, EIF6, ELAC2, ELAVL1, ELF4, ELL, ELOA, ELOC, EMC1, EMD, EMG1, EMX2, EN1, ENDOD1, ENDOU, ENGASE, ENO1, EP300, EPHX3, EPM2AIP1, EPPK1, EPRS1, EPS8, EPS8L1, ERCC1, ERCC2, ERCC3, ERCC4, ERH, ESD, ESRP1, ESRRA, ESS2, ETF1, ETS1, ETS2, ETV4, ETV5, ETV6, EVPL, EWSR1, EXOSC10, EXOSC5, EXOSC6, EXOSC7, EXOSC8, EXOSC9, EYA3, EZR, FABP3, FABP5, FAM120A, FAM168A, FAM216A, FAM222B, FAM25G, FAM50B, FARSA, FASN, FBH1, FBL, FBLN2, FBRS, FBRSL1, FBXO11, FBXO21, FBXO3, FBXO38, FBXO7, FCGRT, FCHSD1, FDPS, FEN1, FGF2, FHL1, FHL2, FHL3, FIP1L1, FKBP1A, FLCN, FLI1, FLNA, FLNB, FLNC, FLYWCH1, FOS, FOSB, FOSL1, FOSL2, FOXC1, FOXC2, FOXF2, FOXJ2, FOXJ3, FOXK1, FOXK2, FOXL2, FOXO3, FOXP1, FOXP4, FPGS, FRG1, FRMD8, FRY, FSCN1, FTO, FUBP1, FUBP3, FUS, FXR1, FXR2, FYTTD1, G3BP1, G3BP2, G6PD, GABPA, GADD45GIP1, GAK, GALK1, GAN, GANAB, GAPDH, GAR1, GATA2, GATA6, GATAD2A, GATAD2B, GBA1, GBE1, GBP1, GCFC2, GCN1, GDA, GDI2, GEMIN4, GET3, GFPT1, GFUS, GGCT, GGH, GIGYF2, GIPC1, GIT2, GLIS1, GLIS3, GLO1, GLOD4, GLRX, GLRX3, GLS, GLTP, GLUL, GLYR1, GM2A, GMPPA, GMPS, GNB1L, GNB2, GNL2, GNL3, GNL3L, GOLGA2, GOT1, GPANK1, GPATCH11, GPATCH2L, GPATCH4, GPKOW, GPS2, GPSM1, GRB2, GRHPR, GRWD1, GSC, GSDMA, GSE1, GSPT1, GSTM3, GSTP1, GTF2B, GTF2E1, GTF2E2, GTF2F1, GTF2F2, GTF2H1, GTF2H2C, GTF2H3, GTF2H4, GTF2I, GTF2IRD1, GTF3C1, GTF3C2, GTF3C3, GTF3C4, GTF3C5, GTPBP4, H1-0, H1-1, H1-10, H1-2, H1-3, H1-4, H1-5, H2AC20, H2AX, H2AZ2, H2BC11, H3-3B, H3C1, H3C15, H4C8, HACD3, HACL2, HADHA, HAL, HARS1, HAT1, HBB, HCFC1, HDAC1, HDAC2, HDAC3, HDAC4, HDAC5, HDAC7, HDGF, HDGFL2, HDGFL3, HDLBP, HDX, HEATR3, HELLS, HES7, HEXB, HEXIM1, HIC1, HIKESHI, HINT1, HIP1R, HIPK1, HIPK2, HIPK3, HIVEP2, HK1, HLA-C, HLTF, HLX, HMBS, HMCES, HMG20A, HMG20B, HMGA1, HMGA2, HMGB1, HMGB2, HMGB3, HMGCS1, HMGN1, HMGN2, HMGN3, HMOX1, HNRNPA0, HNRNPA1, HNRNPA2B1, HNRNPA3, HNRNPAB, HNRNPC, HNRNPD, HNRNPDL, HNRNPF, HNRNPH1, HNRNPH2, HNRNPH3, HNRNPK, HNRNPL, HNRNPLL, HNRNPM, HNRNPR, HNRNPU, HNRNPUL1, HNRNPUL2, HOMEZ, HOXA10, HOXA11, HOXA4, HOXA7, HOXA9, HOXB4, HOXB5, HOXB6, HOXB7, HOXB8, HOXC10, HOXC11, HOXC13, HOXC5, HOXC6, HOXC8, HOXC9, HOXD3, HOXD8, HOXD9, HP1BP3, HPCAL1, HPF1, HPGD, HPSE, HSD17B10, HSD17B12, HSD17B4, HSF1, HSP90AA1, HSP90AB1, HSP90B1, HSPA1A, HSPA2, HSPA4, HSPA5, HSPA6, HSPA8, HSPA9, HSPB1, HSPB6, HSPD1, HSPG2, HSPH1, IDE, IDH1, IFI16, IGBP1, IGF2BP1, IGF2BP2, IGF2BP3, IK, IL1RN, IL36G, ILF2, ILF3, ILKAP, IMPDH2, INCENP, INTS1, INTS10, INTS11, INTS12, INTS13, INTS14, INTS15, INTS3, INTS4, INTS5, INTS7, INTS8, INTS9, IPO11, IPO13, IPO4, IPO5, IPO7, IPO8, IPO9, IQGAP1, IRF2BP1, IRF2BP2, IRF2BPL, IRF9, IRX2, IRX5, ISG15, ITCH, ITGB1, IVL, IWS1, JARID2, JCHAIN, JMJD1C, JUN, JUNB, JUND, JUP, KAT2A, KAT7, KCTD15, KCTD4, KCTD5, KDM1A, KDM1B, KDM2A, KDM2B, KDM3A, KDM3B, KDM4A, KDM4B, KDM5B, KDM5C, KDM6B, KHDC4, KHDRBS1, KHDRBS3, KHSRP, KIAA1958, KIF20A, KIF22, KIF23, KIF2A, KIF2C, KIF4A, KIFC1, KLF10, KLF16, KLF4, KLF5, KLHL21, KLHL24, KLK10, KLK13, KLK14, KLK5, KLK6, KLK7, KMT2A, KMT2C, KMT2D, KPNA1, KPNA2, KPNA3, KPNA4, KPNA6, KPNB1, KPRP, KRR1, KRT10, KRT18, KRT2, KRT5, KRT77, KYNU, L1TD1, L3HYPDH, L3MBTL3, LAMP1, LAMP2, LANCL1, LANCL2, LAS1L, LASP1, LBR, LCE3A, LCN2, LCP1, LDB1, LDB2, LDHB, LEMD2, LEMD3, LENG1, LENG8, LEO1, LGALS1, LGALS3, LGALSL, LIG3, LIN28A, LMAN1, LMCD1, LMNA, LMNB1, LMNB2, LMO4, LMO7, LPL, LPP, LPXN, LRIF1, LRPPRC, LRRC41, LRRC59, LRWD1, LSM12, LSM14A, LSM14B, LTA4H, LTF, LUC7L, LUC7L2, LUC7L3, LY6D, LYAR, LYPLA2, LYZ, LZTS2, MAB21L1, MAB21L4, MACROH2A1, MACROH2A2, MAD1L1, MAEA, MAFF, MAFG, MAFK, MAGED1, MAGED4, MAGOHB, MAK16, MAML1, MAML2, MAMLD1, MAP2K3, MAP3K6, MAPK1, MAPK14, MAPK3, MAPKAPK3, MAPRE1, MASTL, MAT2A, MATR3, MAU2, MAX, MAZ, MBD1, MBD2, MBD3, MBNL1, MBOAT7, MCM2, MCM3, MCM4, MCM5, MCM6, MCM7, MCMBP, MDH1, MDH2, ME1, MECP2, MED1, MED12, MED14, MED15, MED16, MED17, MED20, MED23, MED24, MED25, MED27, MED30, MED4, MED8, MEF2B, MEF2C, MEF2D, MEIS1, MEIS2, MEMO1, MEN1, METAP1, METAP2, METTL26, METTL3, MFAP1, MGA, MGMT, MGST1, MIB2, MIDEAS, MIDN, MIER1, MIF, MIIP, MKI67, MLF2, MLH1, MLLT1, MMS19, MN1, MNAT1, MNT, MOB1B, MOCS3, MOGS, MORC2, MORC3, MORC4, MORF4L1, MORF4L2, MPG, MPHOSPH8, MRE11, MRFAP1, MRI1, MRNIP, MROH1, MRPL4, MRPL47, MRTO4, MSANTD4, MSH2, MSH6, MSN, MSX2, MTA1, MTA2, MTA3, MTREX, MVP, MYBBP1A, MYC, MYD88, MYH10, MYH14, MYH9, MYL12A, MYL12B, MYL6, MYL9, MYO1C, MYO1E, MYO6, MYOF, NAB2, NACA, NACC1, NACC2, NAGK, NAMPT, NANS, NAPA, NAPRT, NARS1, NAT1, NAT10, NCAPD3, NCBP1, NCCRP1, NCKAP1, NCOA1, NCOA2, NCOA3, NCOA5, NCOR1, NCOR2, NDRG2, NDUFA13, NDUFB9, NECAP2, NEDD8, NEIL2, NEK6, NEK7, NELFA, NELFB, NELFCD, NELFE, NES, NEU2, NFATC1, NFATC2IP, NFIA, NFIB, NFIC, NFIL3, NFIX, NIFK, NIPBL, NIT1, NIT2, NKRF, NKX2-6, NLE1, NLK, NLRP10, NMD3, NME1, NME2, NNMT, NOC2L, NOC4L, NOL11, NOL4L, NOL6, NOLC1, NONO, NOP14, NOP16, NOP2, NOP56, NOP58, NOP9, NOSIP, NPLOC4, NPM1, NPM3, NPRL2, NQO1, NR1D1, NR1D2, NR1H2, NR2C1, NR2C2, NR2C2AP, NR2F1, NR2F2, NR2F6, NR4A1, NR4A3, NRDC, NRIP1, NSD1, NSD2, NSD3, NSMCE1, NSMCE2, NSMCE3, NSMCE4A, NSUN2, NSUN5, NT5C3A, NTHL1, NUBP1, NUCB1, NUCKS1, NUCLEOLIN, NUDC, NUDCD1, NUDCD2, NUDT16L1, NUDT21, NUDT5, NUFIP1, NUMA1, NUP107, NUP133, NUP153, NUP155, NUP160, NUP188, NUP205, NUP37, NUP43, NUP50, NUP85, NUP93, NUP98, NUTF2, NXF1, NXT1, OGT, OLA1, ORC2, ORC3, ORC4, ORC5, OSR1, OSR2, OSTF1, OTUB1, OTUD5, P4HB, PA2G4, PABPC1, PABPC4, PABPN1, PAF1, PAFAH1B2, PAICS, PAK1IP1, PALLD, PARK7, PARP1, PARVA, PATZ1, PAX3, PAXIP1, PBK, PBRM1, PBX1, PBX2, PBX3, PCBP1, PCBP2, PCBP4, PCF11, PCGF3, PCGF5, PCID2, PCIF1, PCMT1, PCNA, PCNP, PCYOX1, PCYT1A, PDCD4, PDCD5, PDCD6, PDCD6IP, PDE12, PDIA3, PDIA4, PDIA6, PDLIM1, PDLIM2, PDLIM4, PDLIM5, PDS5A, PDS5B, PEA15, PEBP1, PEF1, PELO, PEPD, PES1, PFDN2, PFDN5, PFKFB3, PFKL, PFKP, PFN1, PFN2, PGAM1, PGD, PGK1, PGM2, PHAX, PHB1, PHB2, PHC2, PHF1, PHF14, PHF2, PHF5A, PHF6, PHF8, PHGDH, PHIP, PHLDA2, PHPT1, PI3, PIAS1, PIAS2, PIAS3, PIAS4, PIGR, PIK3C3, PIMREG, PIN1, PINX1, PIP, PITPNA, PITPNB, PITX1, PITX2, PKP1, PKP3, PLA2G4B, PLA2G4D, PLA2G4E, PLAA, PLAGL2, PLBD1, PLCXD1, PLEC, PLIN3, PLK1, PLRG1, PLS3, PML, PMM2, PMVK, PNKP, PNN, PNO1, PNP, PNPLA2, POF1B, POGZ, POLD1, POLD2, POLDIP3, POLH, POLR1C, POLR1E, POLR2A, POLR2B, POLR2C, POLR2E, POLR2H, POLR2I, POLR3C, POM121C, POU2F1, POU3F1, POU5F1, PPA1, PPARD, PPHLN1, PPIA, PPIB, PPID, PPIE, PPIL1, PPIL2, PPIL3, PPIL4, PPL, PPM1G, PPME1, PPP1CA, PPP1CB, PPP1CC, PPP1R10, PPP1R8, PPP2CB, PPP2R1A, PPP2R2A, PPP6R2, PPWD1, PQBP1, PRAM1, PRC1, PRCC, PRCP, PRDM1, PRDM10, PRDM14, PRDM2, PRDX1, PRDX2, PRDX4, PRDX5, PRDX6, PREP, PRKCD, PRKCI, PRKDC, PRMT1, PRMT2IP, PRMT5, PRPF19, PRPF3, PRPF31, PRPF39, PRPF4, PRPF6, PRPF8, PRR12, PRR14, PRRX1, PRRX2, PRSS3, PSAPL1, PSIP1, PSMA1, PSMA2, PSMA3, PSMA4, PSMA5, PSMA6, PSMA7, PSMB1, PSMB2, PSMB3, PSMB4, PSMB5, PSMB6, PSMC1, PSMC3, PSMC4, PSMC5, PSMD1, PSMD10, PSMD11, PSMD13, PSMD2, PSMD3, PSMD5, PSMD9, PSME1, PSME3, PSMF1, PSPC1, PTBP1, PTBP2, PTBP3, PTGES3, PTGS1, PTMA, PTMS, PTOV1, PTPA, PTPN1, PTRHD1, PUS7, PWP2, PYCARD, PYCR3, PYGO1, PYGO2, QKI, QRICH1, QSER1, QTRT1, QTRT2, RAB10, RAB11A, RAB14, RAB18, RAB1B, RAB21, RAB2A, RAB34, RAB5A, RAB5B, RAB5C, RAB6A, RAB7A, RABIF, RACGAP1, RACK1, RAD21, RAD23B, RAD50, RAD51C, RAD54L2, RAE1, RAI1, RALY, RAN, RAP1B, RARG, RAVER1, RB1, RBBP4, RBBP5, RBBP7, RBFOX2, RBM10, RBM12, RBM14, RBM15, RBM22, RBM23, RBM24, RBM25, RBM26, RBM27, RBM3, RBM33, RBM39, RBM4, RBM42, RBM45, RBM4B, RBM5, RBM6, RBM7, RBM8A, RBMX, RBPJ, RBPMS2, RCC1, RCC2, RCHY1, RCN1, RCOR1, RCOR2, RCOR3, RECQL, RELA, RERE, RESF1, REXO1, RFC3, RFWD3, RFX1, RHOC, RIGI, RIMOC1, RING1, RIOX1, RLF, RLIM, RNASE7, RNF111, RNF113A, RNF114, RNF115, RNF126, RNF138, RNF14, RNF187, RNF2, RNF20, RNF216, RNF4, RNF40, RNGTT, RNH1, RNMT, RNPS1, RO60, RPA1, RPA2, RPA3, RPIA, RPL10, RPL10A, RPL11, RPL12, RPL13, RPL13A, RPL14, RPL15, RPL17, RPL18, RPL18A, RPL19, RPL21, RPL22, RPL23, RPL23A, RPL24, RPL26L1, RPL27, RPL27A, RPL28, RPL3, RPL30, RPL31, RPL32, RPL34, RPL35A, RPL36, RPL36AL, RPL37A, RPL4, RPL5, RPL6, RPL7, RPL7A, RPL8, RPL9, RPLP0, RPLP1, RPLP2, RPN1, RPN2, RPP30, RPRD1A, RPRD1B, RPS10, RPS11, RPS12, RPS13, RPS14, RPS15A, RPS16, RPS17, RPS18, RPS19, RPS19BP1, RPS20, RPS21, RPS23, RPS24, RPS25, RPS26, RPS27A, RPS27L, RPS28, RPS3, RPS3A, RPS4X, RPS4Y1, RPS5, RPS6, RPS6KA4, RPS7, RPS8, RPS9, RPSA, RRAGA, RRBP1, RRN3, RRP1, RRP12, RRP1B, RRP36, RRP7A, RRP9, RSF1, RSL1D1, RTCA, RTCB, RTF1, RTF2, RTN3, RTN4, RTRAF, RUNX1, RUNX1T1, RUNX2, RUNX3, RUVBL1, RUVBL2, RXRA, RXRB, RYBP, S100A11, S100A13, S100A14, S100A16, S100A4, S100A6, S100A7, S100A7A, S100A8, S100A9, S100P, SACK1H, SAE1, SAFB, SALL1, SALL2, SALL4, SAMHD1, SAP18, SAR1A, SARNP, SART1, SART3, SATB2, SBDS, SBNO1, SBNO2, SBSN, SCAF11, SCAF8, SCAI, SCGB2A1, SCML2, SCNM1, SDAD1, SDCBP, SDCBP2, SDE2, SDR16C5, SDR9C7, SEC13, SEC22B, SEC23A, SEC24A, SEC24C, SEC31A, SEC61A1, SEC61B, SEH1L, SELENOH, SELENOO, SEMG1, SEMG2, SEPHS1, SERBP1, SERPINA12, SERPINB12, SERPINB2, SERPINB3, SERPINB5, SERPINB7, SERPINB8, SERPINH1, SESN2, SET, SETDB1, SF1, SF3A2, SF3A3, SF3B1, SF3B2, SF3B3, SF3B4, SF3B6, SFN, SFPQ, SH3BGRL3, SHCBP1, SIM2, SIN3A, SIN3B, SINHCAF, SIRT6, SIRT7, SIX4, SKI, SKIC8, SKIL, SKP1, SLBP, SLC25A5, SLC4A1AP, SLC75A1, SLFN11, SLFN5, SLTM, SLU7, SLX9, SMAD1, SMAD2, SMAD3, SMAD4, SMAD5, SMARCA1, SMARCA2, SMARCA4, SMARCA5, SMARCAD1, SMARCAL1, SMARCB1, SMARCC1, SMARCC2, SMARCD1, SMARCD2, SMARCD3, SMARCE1, SMC1A, SMC3, SMC5, SMC6, SMCHD1, SMN1, SMNDC1, SMPD3, SMS, SMTN, SMU1, SMURF2, SNAI1, SNAPC1, SND1, SNIP1, SNRNP200, SNRNP40, SNRNP70, SNRPA, SNRPA1, SNRPB2, SNRPC, SNRPD1, SNRPD2, SNRPD3, SNRPE, SNRPF, SNRPG, SNRPN, SNU13, SNW1, SNX3, SNX9, SOD1, SORBS3, SOX13, SOX15, SOX2, SOX3, SP100, SP110, SPCS2, SPDL1, SPG21, SPOP, SPRR1A, SPRR1B, SPRR2D, SPRR2E, SPRR2F, SPRR2G, SPRR5, SPTAN1, SPTBN2, SPTY2D1, SRBD1, SRI, SRM, SRP14, SRP9, SRPRB, SRRT, SRSF1, SRSF10, SRSF2, SRSF3, SRSF4, SRSF5, SRSF6, SRSF7, SRSF9, SS18, SS18L1, SSB, SSBP2, SSBP3, SSBP4, SSR1, SSR4, SSRP1, SSU72, STAG1, STAG2, STAT1, STAT3, STAT5A, STAT5B, STAT6, STAU1, STEEP1, STIP1, STK40, STRAP, STT3A, STT3B, STUB1, STXBP1, SUGP1, SUGP2, SUGT1, SULT2B1, SUMO1, SUMO2, SUMO3, SUN1, SUN2, SUPT16H, SUPT20H, SUPT4H1, SUPT5H, SUPT6H, SURF4, SUZ12, SYF2, SYNCRIP, SYNE1, SYPL1, TAF15, TAF6L, TAF7, TAGLN, TAGLN2, TALDO1, TAOK2, TASOR, TBCB, TBL1X, TBL1XR1, TBL2, TBL3, TBPL1, TBX1, TBX15, TBX18, TBX2, TBX3, TBX5, TCAF1, TCEA1, TCEA3, TCEAL4, TCERG1, TCF12, TCF19, TCF20, TCF3, TCF4, TCP1, TDG, TDP2, TEAD1, TEAD3, TEAD4, TELO2, TENT2, TENT4A, TENT4B, TEPSIN, TERF1, TERF2IP, TES, TET2, TEX10, TFAP2C, TFAP4, TFCP2, TFDP2, TFE3, TFEB, TFIP11, TGFB1I1, TGM1, TGM2, TGM3, TGM5, THAP11, THAP4, THOC3, THOC5, THOC6, THRA, THRAP3, THUMPD1, THYN1, TIA1, TIAL1, TIGAR, TIPRL, TKT, TLE1, TLE3, TLE4, TLE5, TLK1, TLN1, TMA16, TMED10, TMED2, TMED9, TMEM201, TMEM205, TMEM43, TMPO, TNIP2, TNPO1, TNPO2, TNPO3, TNRC18, TOLLIP, TONSL, TOP1, TOP2A, TOP2B, TOP3A, TOR1AIP1, TOX2, TP53BP1, TP53RK, TPI1, TPM1, TPM3, TPM4, TPP1, TPR, TPRG1, TPT1, TRA2A, TRA2B, TRAF3IP2, TRAF4, TRAM1, TRAPPC2L, TRAPPC4, TRERF1, TREX2, TRIB3, TRIM11, TRIM16, TRIM22, TRIM24, TRIM25, TRIM28, TRIM29, TRIM32, TRIM33, TRIM35, TRIM65, TRIM71, TRIM8, TRIP12, TRIP6, TRIR, TRMT1, TRMT112, TRMT2A, TRPS1, TRRAP, TSEN34, TSG101, TSLIG3A, TSLIG3B, TSN, TSNARE1, TSR1, TTC9C, TTF1, TTLL12, TUBA1A, TUBA1B, TUBA1C, TUBA4A, TUBB, TUBB2A, TUBB3, TUBB4B, TUBB6, TUBB8, TUFM, TWF1, TWF2, TWIST2, TXLNA, TXN, TXNDC17, TXNDC5, TXNDC9, TXNL1, TXNL4A, TXNRD1, TYMP, TYMS, U2AF1, U2AF2, U2SURP, UBA1, UBAP2L, UBE2D2, UBE2E1, UBE2I, UBE2K, UBE2L3, UBE2M, UBE2N, UBE2S, UBE2V1, UBE3C, UBL5, UBTF, UBXN1, UBXN7, UCHL1, UCHL3, UEVLD, UFD1, UGDH, UHMK1, UHRF1, UHRF2, UIMC1, UPF1, UQCRC1, UQCRC2, UQCRH, USF1, USF2, USP11, USP15, USP22, USP3, USP39, USP48, USP5, USP7, UTP14A, UTP18, UTP25, UTP4, UTP6, UVSSA, VARS1, VBP1, VCL, VCP, VDAC1, VDAC2, VDAC3, VDR, VENTX, VEZF1, VGLL3, VGLL4, VIM, VPS18, VPS26A, VPS28, VPS29, VPS35, VPS37A, VPS37B, VPS4A, VPS4B, VRK1, VRTN, WAC, WAPL, WBP11, WBP4, WDFY1, WDHD1, WDR12, WDR13, WDR18, WDR25, WDR26, WDR3, WDR33, WDR36, WDR4, WDR45B, WDR46, WDR5, WDR55, WDR6, WDR70, WDR74, WDR82, WIZ, WRNIP1, WWTR1, XAB2, XDH, XIAP, XPC, XPO1, XPO4, XPO5, XPO6, XPO7, XPOT, XRCC3, XRCC5, XRCC6, XRN2, YAP1, YBX1, YKT6, YLPM1, YOD1, YPEL5, YTHDF3, YWHAB, YWHAE, YWHAG, YWHAH, YWHAQ, YWHAZ, YY1, ZBED1, ZBTB1, ZBTB10, ZBTB11, ZBTB20, ZBTB33, ZBTB34, ZBTB4, ZBTB40, ZBTB43, ZBTB44, ZBTB45, ZBTB48, ZBTB5, ZBTB7A, ZBTB9, ZC3H11A, ZC3H14, ZC3H18, ZC3HAV1, ZEB2, ZFHX3, ZFHX4, ZFR, ZFTA, ZFX, ZGPAT, ZHX1, ZHX2, ZIC2, ZKSCAN1, ZKSCAN2, ZKSCAN8, ZMIZ1, ZMIZ2, ZMYM2, ZMYM3, ZMYM4, ZMYND8, ZNF106, ZNF121, ZNF143, ZNF148, ZNF174, ZNF189, ZNF205, ZNF207, ZNF217, ZNF219, ZNF22, ZNF239, ZNF24, ZNF275, ZNF280C, ZNF281, ZNF282, ZNF292, ZNF296, ZNF318, ZNF319, ZNF324, ZNF326, ZNF362, ZNF384, ZNF414, ZNF423, ZNF428, ZNF462, ZNF503, ZNF512, ZNF512B, ZNF513, ZNF516, ZNF532, ZNF574, ZNF581, ZNF609, ZNF611, ZNF618, ZNF638, ZNF644, ZNF646, ZNF655, ZNF687, ZNF703, ZNF710, ZNF746, ZNF770, ZNF787, ZNF800, ZNF827, ZNF865, ZNF888, ZNHIT1, ZNHIT6, ZPR1, ZRANB2, ZSCAN10, ZSCAN29, ZYX
Column: 41467_2025_63806_MOESM6_ESM.xlsx-Figure_4b-Unnamed_4

Paper: PMC12485055 (part 2 of 3)
